Paper: PMC8007642
Source: Rummagene, which extracts columns of genes from supplementary tables. Genes are given as human symbols even where the study used another organism, and not in the table's order.

Column: 41416_2020_1236_MOESM1_ESM.docx-1-Table_S2_Genetic_variants_associated_with_three_continuous_physical_activities_recorded_from_the_physical_activity_GWASs_4
Caption: We used genome-wide summary-level genotyping data imputed to a merged reference panel comprising the **1**  Supplementary File
Genes (11): CADM2, CALN1, EFNA5, EXOC4, FAAP20, HLA-DQB1, NMUR2, PAX5, RPP21, SKIDA1, ZNF165
